Paper: PMC11470923
Gene lists read by software from the paper's tables and supplementary files (Rummagene). Names were converted to human gene symbols, whatever the organism studied; row order is not kept.

Column: 41598_2024_74168_MOESM1_ESM.xlsx-SuppTable1-Supplementary_table_1_Table_containing_all_autophagy_and_inflammasome_human_genes_employed_on_correlation_matrix_analysis
Genes (79): DRAM1, CTSB, MAP1LC3B, TNFSF10, FAS, CASP3, MAP1LC3A, RGS19, FADD, ATG16L2, TMEM74, UVRAG, GAA, PIK3R4, RB1, ATG16L1, AKT1, HTT, NPC1, BAD, ATG4B, CTSS, DRAM2, ATG12, EIF2AK3, CXCR4, BECN1, CDKN1B, ATG9A, HDAC1, TP53, RAB24, ATG7, SNCA, ESR1, DAPK1, AMBRA1, INS, ULK2, PIK3C3, BID, HGS, ATG10, CDKN2A, HDAC6, MAPK14, MTOR, TGM2, PRKAA1, BNIP3, GABARAP, GABARAPL1, PIK3CG, CASP8, CTSD, CLN3, IGF1, ATG5, SQSTM1, ATG4D, RPS6KB1, WIPI1, HSPA8, GABARAPL2, BCL2, EIF4G1, BAX, ULK1, ATG4A, LAMP1, APP, IRGM, ATG4C, ATG9B, ATG3, BCL2L1, PTEN, BAK1, TGFB1

Column: 41598_2024_74168_MOESM1_ESM.xlsx-SuppTable1-Unnamed_1
Genes (77): CXCL2, MAPK3, P2RX7, NOD1, MAPK9, CD40LG, IL12B, NFKBIA, TNFSF4, TAB2, CARD6, MYD88, XIAP, NFKBIB, HSP90AB1, PANX1, IL18, NLRP5, SUGT1, NAIP, TNF, IL1B, TXNIP, TIRAP, CIITA, NFKB1, PEA15, BIRC3, NLRP6, PSTPIP1, NLRP9, MEFV, IRAK1, MAPK12, CCL5, MAPK1, BIRC2, NLRP12, IKBKB, IFNB1, CASP1, CCL7, IRF1, CCL2, CARD18, IL33, CHUK, RIPK2, CFLAR, MAPK13, NLRP1, IL6, MAPK8, NLRX1, TRAF6, NLRP3, IL12A, AIM2, CASP5, TAB1, MAP3K7, IRF2, CXCL1, IFNG, NLRC5, PTGS2, TNFSF11, TNFSF14, PYCARD, MAPK11, PYDC1, RELA, IKBKG, NOD2, HSP90AA1, HSP90B1, NLRC4
